Paper: PMC11922831 (part 4 of 9)
Source: Rummagene, which extracts columns of genes from supplementary tables. Genes are given as human symbols even where the study used another organism, and not in the table's order.

Column: Table10.xlsx-Alveolar_macrophages-gene
Genes (867): GLCE, TNNT1, NPC1, PCMT1, TMEM147, MSRB1, SLC38A1, SERF2, KIF16B, CEP128, TOMM6, PSMB2, PI4K2B, SLC20A1, FCER1G, AP3B1, FBXO6, MTPN, CTNNB1, TNS3, PGK1, EIF4A1, MT-CO3, LCORL, XYLT1, C1QA, DOCK11, NIBAN3, CARD9, PSMA3, SPI1, PHYH, TRIM25, LRP8, CLU, SLC46A3, ERGIC3, APOC1, ACTR2, PSAP, MYH9, MARCHF1, RIPK3, WDR7, CHMP2A, TMEM65, SLC11A1, RBM47, DDX60, RPL4, CNPY3, CSK, TAPBP, RALGAPA2, RBX1, PLBD1, CLEC5A, HSDL2, GMFG, CRIP1, SUCLG1, PSMB1, S100A11, MMD, PAK2, HVCN1, PDK4, PIK3AP1, SBF2, LRRFIP1, FLOT1, GPCPD1, PLEK2, PGM1, ATP6V1A, EZR, RNF181, TRAPPC2L, PLEC, PUS1, APRT, PACC1, ARHGDIB, PSMA6, MTSS1, SELL, LSM4, SPCS2, MIEN1, ATP6V1F, DAPK1, CCPG1, RAB37, TFEC, OSTF1, SEM1, BZW1, RBP4, ACSF2, CD44, IL18, BLOC1S6, MYO5A, NDUFB10, ADAM17, VIM, DNMT1, RNASEK, FTH1, PDCD4, TBC1D9, PPA2, TAF10, EFCAB8, GPX1, MRC1, RTN3, CTNNA3, DPY19L1, ATP6V1C1, UQCC2, HSP90B1, CLIC1, PSMG4, GAB2, CXCR4, PSME1, LIPA, MBP, XPR1, ATP1A1, SNX2, BBLN, LCP1, RNPEP, GLRX, CERT1, LPGAT1, MARCO, CA13, FUCA2, OTULIN, SEPTIN11, HLA-DQB2, TWF2, DENND1A, CTSH, ADRB2, ABRACL, SLC6A6, RETN, GSTO1, SCEL, MTX2, MNDA, NCF2, TNFSF13B, WDFY3, MLYCD, HEXB, CCDC88A, HSP90AB1, IFI30, TBC1D2, AOAH, CLTA, GPRC5D, TMEM144, LARP7, ABCG1, FKBP5, LARGE1, ARRDC1, ALMS1, LY96, ADGRE3, FCGRT, MEF2A, PSMB5, SNRPG, ACTG1, MT-ND3, COX17, TXNIP, AP2S1, NCKAP1L, PFDN6, RNF13, SSR1, AGPS, NCOR1, BRAF, NDUFS8, NINJ1, PRDX1, DNASE1L1, RAVER2, CD163, EPB41, PGLS, IK, MRPL52, MRPL20, MT-ND4, ADGRE5, SMC6, FAR1, CSF2RB, RPN2, FLVCR2, WDFY4, SHTN1, LRP1, ATP5PF, ABHD17A, APOBR, SELENOW, ADAM28, VPS28, DPYD, ALPK1, CYRIB, PLA2G4A, ELOB, FIBP, SNX3, CIITA, YIF1B, GUSB, HK3, ABHD5, MAML3, BATF3, FNIP2, SYNJ1, GNAQ, AP1S2, ARHGAP31, PHF10, ANOS1, IL17RA, TNFAIP3, ACTB, ACTR3, TMEM179B, RIPK1, TMEM60, COX5A, MAN2A1, MICU2, GRK2, TPI1, VEGFC, ATP5F1E, ATOX1, CAPZA2, RPL36AL, ATP10A, AIF1, CAST, LRMDA, DNAJA1, SEC61G, ACADVL, PLEK, DIAPH1, CALM3, TMEM223, ANXA5, NRP2, CHI3L1, DNAJC19, PLEKHO1, GRK6, ZNF593, UBL5, HPSE, METRNL, SH3GLB1, MGST3, PSMB3, REPS1, VAMP8, GRB2, TIMP2, CASP4, SPNS1, AGPAT2, NDUFB7, CYSTM1, MGAT4B, CD83, MMP14, HSPA8, IGSF6, RREB1, BCAP31, CAMTA1, LGMN, GIMAP4, ATG7, HIF1A, GFI1, CDA, LRPAP1, RGS18, AKAP9, EEA1, NDUFA6, CHCHD2, SEC11C, GLDN, HEATR5A, SDCCAG8, YEATS2, LGALS1, CD36, NDUFB8, SRI, SUB1, NDUFS5, PFKFB3, PFDN1, VDAC1, ZNF706, PARP4, VPS4B, HPCAL1, GLUL, DNAJC13, MT-CYB, MAFB, ALCAM, CAMK1D, PSMB9, NADK, CCT5, MTAP, ABR, LMAN2, MILR1, AHNAK, NDUFA8, FMNL2, DHRS7, GLA, ARL6IP5, S100A5, CAT, PTPRE, SUSD6, BLVRB, LMNB2, GAPDH, RNF130, MAF, DHRS3, NDUFB4, FKBP15, THEMIS2, KCTD12, CAMK1, GALNT12, YWHAH, CSF1R, PTPN6, SPPL2A, CNN2, GNPDA1, WDR1, MGAT4A, MRPL55, YWHAB, PFN1, TBC1D5, TREM1, SEC11A, CACYBP, NEDD8, ARHGAP22, BRI3, CTSA, IKZF1, NEK9, COX5B, DBNDD2, FLNA, TXNDC17, ARHGAP10, DNTTIP2, MAT2A, LAPTM5, KYNU, CD74, ANO6, LIMA1, PHTF2, STOM, RDH16, CXCL16, PON2, TBXAS1, RPN1, EMP3, PSMA7, SCPEP1, LAMP2, PNPLA6, EIF6, AMBRA1, TPD52, MAP3K2, CDC42EP3, FTL, ALOX5, TIAM1, CD86, MT-CO1, PDE3B, KCNAB2, VAV3, CALML4, CTSZ, SLC37A2, ARHGAP24, HNRNPF, EEIG2, NDUFV2, M6PR, APBA1, CDC123, SMPDL3A, NAA10, GPD2, EPS8, NCF4, ATP6V0B, CLEC4E, GPNMB, COMMD4, CD68, SRP14, LYN, RUNX1, SNX8, OGFRL1, ATP5MC1, PIK3CG, JAK2, GGH, MYCBP2, NDUFS7, GNG10, SIGLEC1, LGALS3, LSM6, ATG3, SERPINB1, DHDDS, CHN2, GNB1, AMDHD1, SH3BGRL3, LAMP1, TLN1, CD302, HPS3, TAP1, FAM204A, ENO3, STARD3NL, HINT2, GAS7, ALOX5AP, UROD, RASAL2, RAB10, OAZ3, VEGFB, RIDA, SLC25A5, DRAM2, ARHGDIA, NME2, PSTPIP2, P4HA1, RPS19BP1, ATP6V1H, CIB1, HYPK, CAPG, RPL22L1, TMBIM6, BCL2A1, FXYD5, NDFIP1, ATP6AP2, VASP, EBNA1BP2, FRMD4A, MRPL21, PDIA4, BAZ1A, MBOAT1, TPK1, NUBP1, MYOF, LMNA, ACSL4, TANC2, GPAA1, TMEM37, ITGAL, OLR1, WDR27, UBXN1, PLXNA1, RGS19, SEC61B, RYR2, PPP1R35, TEX14, CPPED1, DSE, ARPC2, MDH1, SELENOT, CD47, VSIG4, CD37, S100A8, ADIPOR2, TENM3, MTDH, ADIPOR1, LAMTOR1, ALAS1, TMEM135, GRINA, UBL4A, SLC30A1, PTPN2, OSBPL1A, ATP2B1, GLCCI1, TANK, PDXK, HPRT1, NCOA7, ATP8B4, TMEM131, PAG1, ALDH3B1, CPNE6, ETFB, ITPR2, GRN, ATP5F1D, SERPINA1, GABARAP, STRAP, PPP1CA, PRELID1, FCGR1A, CCDC93, MGST1, PTGR1, PRKAR2B, GTF3A, SGK3, PYCARD, CD55, SNX7, PEPD, EIF5B, LY86, MPP1, AGA, ARPC1B, OAS2, NAXE, GNPTAB, SLC16A7, ANXA2, SLCO2B1, CCS, TCF7L2, DOCK2, VMA21, ADGRG6, GCH1, UNC93B1, PCBD1, CYBA, UQCRB, CD48, BPI, DNASE2, HMOX1, ZEB2, PFKP, BANK1, TRMT112, IQGAP1, LAMTOR4, ACO1, PEMT, ALDH1A1, TGFBI, RAB31, PAXX, MRPS21, SPCS3, CD9, CSNK1G1, CS, PPM1H, SCARB2, GALNT2, NANS, SLC7A7, NFKBID, PPP1R14B, HCLS1, PSMD8, LTA4H, CLEC12A, ABI3, CLTC, PTPRC, B3GLCT, CHORDC1, FRMD4B, ATP6V0E1, AK2, MYO9B, UVRAG, PARP8, NASP, PDCD2, MGAT5, MSN, ANXA1, CANX, C5AR1, TMEM165, MRPS6, TMEM170B, VPS13C, ATP5F1C, GCSH, JAZF1, OSBPL11, TRIM14, TRDMT1, GNAS, NLRP1, DBI, TASOR, CSTB, TTC7A, NDUFB11, MT-ND2, UAP1, CDC6, MSR1, CTSK, PSENEN, TBCB, DCLRE1C, SNX24, MICOS13, OAS1, THY1, BUD23, SORT1, CLDN1, CD63, PCYT1A, PPARG, REX1BD, LAMTOR2, SDF2L1, PRDX3, S100P, PSME2, SNX1, TFPT, MT-CO2, TLE3, CNDP2, TSPO, KTN1, UFM1, POC1A, CIRBP, RHOA, NIFK, PSMA5, EIF3K, FAM167A, PMEPA1, RNASEH2B, SERAC1, DPP7, RGS10, TPT1, MITF, CUTA, CEP170, TNFSF13, TCIRG1, GALK2, EIF2S1, DGAT1, CFLAR, TNIK, VRK2, ABCA1, TCEA1, HIPK2, CTSD, GNAI2, ARHGEF10L, PI4K2A, COPE, CYBB, CTSC, RNASEL, SOS1, MATK, LYZ, CCSER1, TMED5, LGALS8, TLR2, LNPEP, NDUFS6, KMO, CTNNAL1, SERPINB10, SMDT1, YBX3, PDIA3, SOX5, CORO1A, SESN3, FUCA1, EXOSC4, CDC42, PDE8A, GTF2A2, NID2, EPB41L3, MMADHC, ASCC3, F11, JPT1, TENT4B, SNX6, MT-ND1, IL1RAP, CD5L, VPS26A, PJA2, EIF3A, LMBRD1, CFL1, SLC45A2, GLO1, OAZ1, CD38, SYNE1, MAN1A1, DYNC1H1, WIPF1, PPT1, ANKRD9, CALM1, DENND4A, PLIN2, HSBP1, TPM3, FERMT3, DHRSX, SNRPB, SH2B2, SYK, PIP5K1B, RASGEF1B, GGTA1, PPM1M, CFP, SSR3, CFAP298-TCP10L, RAN, ANKRD12, B2M, ERP44, VPS41, CTSS, APOE, PRKN, ASAH1, NDUFB3, GDE1, DAB2, GALNT1, SVIL, LSP1, AP2A2, RAB4B, RAB1A, GINS1, ATP6V1B2, DOK2, EHD4, CDCA7L, TMEM53, NOP10, COX8A, SAMD9L, FN1, ATP5F1A, ARPC3, SRGAP3, NHP2, HNMT, ADK, ACP5, THRB, STX8, TMCC1, COQ10B, MAPKAPK5, G6PD, SARNP, CISD3, TXNL1, KCNN4, NPC2, NDUFB2, HK1, COX4I1, MRPL28, NQO2, GBA1, AP2M1, ENO1, VDAC2, STXBP2, EML4, NFE2L2, UQCRQ, SERPINB8, TMX4, ATIC, TMEM61, RRBP1, SOAT1, SELENOF, APBB1IP, GFUS, LPCAT2, ATP5IF1, PIGX, SLC5A6

Column: Table10.xlsx-Arterial_endothelial_cells-gene
Genes (305): PLVAP, LIMA1, SELP, IRAG1, MECOM, LY6E, DACH1, CADM3, SELENOW, FAM107A, MOSMO, CTNNA1, ARHGAP29, PALMD, SMC5, BMX, MSRB3, ACVRL1, APBB2, TMEM54, GATA3, LUZP1, AMOTL1, DAB2IP, NFIC, SLC2A3, ADGRL4, CTNND1, TRAF7, FYN, RASIP1, KIAA1217, CDK17, RAPGEF2, GALNT18, NHERF2, STXBP6, FRYL, HMCN1, BMPER, CDK14, CYTH3, PREX2, MGP, ICAM2, ESAM, NSG1, RBMS2, CMIP, PCMTD1, SPTLC2, PTPRG, GULP1, CRIP2, APCDD1, RGS3, EDN1, PLXND1, PLK2, SMAD6, TIMP1, FAXDC2, APP, GHR, RB1, ANGPT2, ITGA5, RALB, NOSTRIN, S1PR1, SUGCT, CAVIN1, SORBS2, IGFBP5, ZNF366, ADGRF5, SOX18, AHR, SPTBN1, PIR, RDX, CP, BMPR2, MPZL1, HTR2B, SERPINB6, CYP1A1, SLC44A2, GPCPD1, FNBP1L, TCF4, PRKD1, FGD5, GARRE1, TEK, GOLM1, SULF1, EPB41L4A, PLEC, FCHSD2, PCDH17, BICD1, TINAGL1, ISG15, JAM2, APLP2, CLEC7A, DOCK9, ITGA6, PCDHGC3, SYNE2, PTPRM, TMEM132A, PSMD1, TJP1, BCR, RRAS, IDO2, CLU, MYRIP, IGF1R, DYSF, GJA5, PDZD2, GNB4, SPTAN1, ASB9, IL6ST, EPSTI1, SYNE1, BACH1, FLNB, ECE1, ARHGAP31, WWTR1, ICA1, BHLHE40, CAV2, ID3, ABLIM1, CDC42BPA, STARD13, PRKCE, TNFSF10, ACE, ACTN4, OCLN, CARD19, CTIF, LGALS9, MAGED2, APOL5, FOXP1, ID1, RAPGEF5, MRTFB, PCSK5, HSPB8, KLF4, TLN2, CTNNB1, CYYR1, PDLIM1, PGK1, GPIHBP1, MCC, YBX3, MRAS, SEMA3G, FMO1, VWF, PHACTR2, ZEB1, CEMIP2, MEIS2, SPARCL1, JAG2, CERS4, RASGRF2, MCTP1, TLE1, TMT1A, SEC14L1, GCHFR, CAV1, CD93, NFIB, TRIM16, ASAP2, RCN1, NCK1, PDE3A, IDO1, CTNNAL1, ARHGEF15, MMP28, TMTC1, PODXL, CYP7B1, MYCT1, STOX2, ARL15, OAS2, FNIP2, FLI1, GAS6, PPP1R13B, FMO2, LYVE1, CTBP2, SASH1, ELK3, GRB10, RHOB, PRPSAP1, SMURF2, SLC29A1, RAI14, ADIRF, PLEKHG1, DISC1, LDB2, ILDR2, EPHX1, OAZ2, DGKH, CDH5, NEDD4L, UACA, PIP5K1C, EGFL7, MLLT3, HHEX, ACER2, GGTA1, CALCRL, AFAP1L2, LIFR, NPR3, FLT1, HEG1, VEGFC, EXOC6, SEMA7A, ADA, AQP1, BMP4, CALM1, PTK2, EGFL8, KALRN, CLIC1, MX2, PECAM1, CPD, TXLNG, WARS1, ATP13A3, TJP2, TSPAN2, PPA1, EMP2, ARGLU1, PKP4, PTPRB, DIAPH2, ACKR1, EVA1C, FBXL7, F8, ZNF704, EMP1, TTC28, PRKCH, EFNB2, DLL4, C1orf54, CD36, FMO4, SRPK2, MOB2, RBBP8, TMOD2, LMCD1, BACC1, DEPP1, PLCB4, TSPAN12, AFDN, NOS3, B2M, PAM, TMEM140, EPAS1, ITM2B, DDIT4, PLA2G4A, GNAI2, DNAJC10, INPP5F, UTRN, KDM6A, PLPP1, KTN1, MSN

Column: Table10.xlsx-B_lymphocytes-gene
Genes (337): EEF1B2, SLC9A7, RPS3A, TRA2B, HLTF, DNAJB1, RFTN1, YAF2, ATP8A1, ITCH, STX7, KRT10, SELL, PRKCB, TET3, ADK, SNX2, GIT2, TFPT, RPS15A, SP110, ARPC5L, RPS5, KMT5B, RPS24, BAG2, AFF3, ZNF326, FBXO11, LDLRAD4, GRB2, RPL12, ZEB1, PDE4B, GRK3, GOLM1, IRF8, PLCG2, TPT1, IL16, MANBA, BACH2, CLK1, SP140, TNFRSF13C, OXCT1, LLPH, BTK, RABGAP1L, CORO1B, ENTREP2, CD74, BANK1, DIAPH1, UBA52, PTPN1, CD3D, CHD2, RALGPS2, SNX29, STIP1, RPL7, SRSF10, HVCN1, PLEKHA2, SETDB2, HSPH1, PXK, FCHSD2, SATB1, RPSA, RPL19, KLF12, INPP5D, NAP1L1, DNASE2, WDFY4, CXCR4, HSD17B12, STAP1, RPL13A, RPL8, POU2AF1, RPS27, JARID2, ZCCHC7, FAM13B, RSRP1, RPS15, DIP2B, TAP1, TPP2, RPL23, RESF1, RBM39, ATOSA, ATE1, STK17B, TMEM131L, EBAG9, PABPC1, RBM25, RPL5, BMP2K, WTAP, ITPR1, MAP3K1, FBXO33, RUFY3, SNRPG, EBF1, UBAC2, DYRK1B, RPS17, NFATC3, PLEKHG1, UTP3, UBE2V2, RPL11, LRBA, CHD7, TMEM131, SRP9, FCMR, ARID4B, ANKRD28, MYO5A, DOCK8, CABLES1, SLC15A4, UVRAG, RPL18, COQ10B, RPL27, RIPOR2, RPS14, PRP4K, SMAD3, STK4, RPL9, AP3M2, NOP58, GYPC, PDE3B, CDC42SE2, GPBP1, CNTRL, CCDC66, MTHFD1L, PLCL2, ATF7IP, RCHY1, SPG11, TBC1D1, RPS12, HERC3, ELF1, DHX36, RPS27A, STMN1, EFR3A, NOLC1, PNN, KCNQ5, RIOK3, KPNA1, RPL32, CLASP2, ERO1B, DENND5B, S100PBP, BTLA, SEC11C, RPL14, RPL22, RPS21, PIK3AP1, IP6K1, FAU, ZC3H14, SUPT20H, BCL11A, RPS25, BCL2, SP100, RPL21, N4BP2, UST, BCL10, CD79A, BLNK, NACA, DOCK2, ARHGAP15, LPIN2, CLEC2D, CIITA, DOCK11, VAV3, PLEKHO1, SH3BP5, SMCHD1, ESCO1, ZFC3H1, RPS10, PTPRC, CCDC50, NFATC1, CCR7, RPL28, ARHGAP24, EIF4B, SMAP1, ADAM9, HMGN1, INPP5F, CYTH1, RPL35A, MTSS1, EIF2AK3, ODC1, HERPUD1, CASP8, HSP90AA1, SUGT1, PIAS1, IKZF3, RPS18, CRLF3, GSAP, BTAF1, SEPTIN6, NFATC2, MEF2C, SWAP70, ARID5B, PLAC8, FHIT, RPS7, SREBF2, UBE2B, SYK, CSNK1G3, POU2F2, APBB1IP, TPD52, BTG2, RPS6, XPO4, RPS13, MYCBP2, CORO1A, LYN, LEMD3, CHIC2, HOPX, RPL24, FOXP1, GPR183, PPM1D, EEF1A1, PTPN6, TEC, RRAS2, REL, MCUB, RASA3, RPS3, NCOA3, NDFIP2, SUB1, PRPF8, IKZF1, RNF144A, SLC4A7, PPM1B, RPL10A, MNDA, EXOC6, RPS23, MTPN, PPP2R5C, CD37, SMARCC1, ELMO1, RPS4X, MYO1E, SSB, UGDH, CHORDC1, ITGA4, CEP57, RCC1L, RAB21, MBD4, STRBP, CREBRF, LY9, ITPR2, TMEM37, SREK1, C1GALT1, PPP3CC, FAM107B, FOXN2, SORL1, BIN1, RPS26, TBC1D5, BICRAL, RNF38, CYFIP2, ACP5, CNOT1, MARCHF1, SMAP2, FNBP4, ARL14EP, FNIP1, CD83, SLC7A5, RSRC2, ZNF292, TXNDC12, IRAG2, LTB, CARD11, DDX6, SH3KBP1, RPL13, HIF1A, CTSC, ELL2, ATP10D, TRA2A, SLC25A25, HMGB2

Column: Table10.xlsx-Basal_cells-gene
Genes (470): HNRNPAB, NTN4, ARHGEF28, S100A14, PTPRF, S100P, LMO7, PGRMC1, RPS10, HOPX, SCNN1B, EEF1A1, MT1E, RPS8, FBXO34, TP63, RPS3A, WWC1, GPRC5C, CLEC10A, CDK6, TFPT, BAZ2B, UST, RARB, CAT, NEO1, SLC16A11, COX7A1, BTF3, CACNA2D1, EYA2, NEK10, KLF5, RPL21, ENAH, ADGRL3, SERINC2, F3, RPS27A, PCGF6, NCKAP5, TSC22D1, PDGFC, NUCLEOLIN, TUT4, RPL27, ITGB5, SH2D4A, PDLIM5, RBMS3, EYA4, SLCO4C1, NT5C, NPM1, EGFR, CDC42BPB, NET1, OSBPL3, MOB3B, AJUBA, GSTO1, EFNA5, SLC22A15, KRTCAP3, P4HA2, PIK3R1, BACE2, SH3BGRL2, PSD3, GCAT, MT-CYB, FUT8, PTMA, TSPAN8, RPL14, MYO1E, KRT14, ATF3, RPS12, CXADR, PAXX, GLIS3, GPX2, ZDHHC14, RASSF9, TMTC2, HSP90AB1, FAM107B, EIF3K, KIAA1217, CAST, RPL35, RPL7A, RCAN2, IMPDH2, ARHGEF26, TRA2A, GABRE, FMN1, ITGA2, PCDH7, ITGB8, COA8, BAIAP2, FOXP2, MICU1, DENND4C, BCAP31, SRSF3, ANK3, SLC27A6, TNFRSF12A, PUM1, MARCHF3, EEF1B2, OGA, SETBP1, RPL15, MIPOL1, SMYD3, ICAM1, MT-CO2, GPC5, DHRS3, CMSS1, FAM3D, TBC1D8, SNED1, RPL13, CNTNAP5, WFDC2, RPLP0, ALCAM, METTL27, RPL19, TCEA3, RPL34, BCKDHB, RPL27A, RASSF6, RPL7, KIF21A, MAP3K5, COQ10B, SRGAP3, CXCL16, PERP, SINHCAF, EIF4B, EMP1, AGR2, LRIG1, BZW2, MRTFB, RPS27, PTPRK, PDLIM4, ARHGAP5, KCTD1, PTPN13, TEF, RPS13, KYAT1, UBA52, ACTN4, RGS12, DST, KARS1, RPL18, SSR4, MAP3K1, RPL22, DPYD, FAM177A1, SLC38A2, RPS5, RPL28, NAPEPLD, RPS11, ITGB6, REPS2, SNRPD2, RPS14, RPL23, FGFR2, TPM1, MT-ATP6, ELF3, ERBB4, MT-ND1, RPS15, EHF, NHS, RPS15A, MT2A, MECOM, LPCAT2, KLHL29, NFIB, PPP4R1, PDIA2, ACAT1, SEMA5A, RPS3, CCSER1, GTF2F2, AR, PDE3A, ATF1, JUP, GPHN, EPCAM, TXNDC17, COL21A1, UNC5C, CTNNA1, RPL24, UBE3D, STOX2, MARK1, LURAP1L, MT-ND3, SIX1, SLC4A7, KRT3, SPATS2L, SERGEF, RPL32, EHBP1, ARHGAP26, TFDP2, FHIT, PCSK6, CTNNB1, RPS21, EZR, FMO2, GNG12, MICU2, CCDC34, PLEKHA5, UNC5D, RPL11, OAT, DIP2B, RPL5, IKZF2, HYAL1, DCXR, TPT1, EEF1D, HHAT, RPS26, RARG, FRAS1, PKP4, GRHL2, ZNF804B, SOX6, MYOF, MT-CO1, GEMIN6, STARD10, DSC1, ADH4, LGALS3, CDH13, SMIM20, ANXA2, TTLL12, SNRPD1, VAV3, PDE7A, FBL, MYO5B, PHLPP1, NHP2, ERRFI1, CD44, FHDC1, FAU, RPS28, DOCK3, SEC14L4, CD79A, RABGAP1L, OTUD7B, NIPAL2, SLC25A6, SCGB1A1, BCAM, EXPH5, SLC12A2, SPRED1, CYP7B1, HMGA1, CADPS2, VWA8, SNRPG, COBLL1, PARD3, MT-CO3, NAALADL2, SUCLG2, VSIG10, ZNF385B, GPC6, NECTIN1, CAMSAP2, RPL10A, RPS25, LRIG3, ARFGEF3, ALPL, ABCC5, WDPCP, SEMA3E, ANXA1, KMT5B, BMPR1A, TMEM245, GPR39, FERMT1, CD109, LIMK2, RPS7, LAMA3, P2RX2, RPS4X, ESRP1, HNRNPA3, TSTD1, GSTP1, ST3GAL6, RHOBTB1, RPL12, ZFP90, EIF4EBP3, MRTFA, SH3RF1, GPD1L, RNASE4, CLDN7, NFIA, ITPRID1, RERE, LGI1, IQGAP2, MCU, EDARADD, PTPN3, P3H2, SLC25A21, RPL8, CCDC91, CD2AP, NKAIN2, HSD17B2, SORBS2, ESR2, RPS23, L3MBTL4, RPL4, ZBTB38, ATXN10, CYP2F1, SLC16A7, CLDN1, SOX5, CTNNAL1, RBM47, MYO7A, ATP1B3, MAL, TTC19, FHIP1A, NXN, GOLM1, SYNE2, NRG1, RACK1, IGF1R, LMO4, RPS18, CYP2B6, GMDS, TMT1A, CAB39, FXYD3, ENOX1, CDH1, RPL13A, VCF1, NFAT5, CES5A, SGK1, BCL11A, DLG1, USP24, KANK1, BOLA3, BAIAP2L1, CAPRIN1, OXR1, EVA1C, SAMD12, PPFIBP2, WWOX, RPSA, HMGN3, SPINT2, SH3YL1, SYT8, ABI3BP, RPS6, RPL26, OXT, PATJ, PTPN14, MCTP2, DYRK1B, STOM, MPP7, AIG1, SEC14L3, MNAT1, RPL9, LRBA, COX5A, RUNX1, FAT1, EYA1, JAG2, COL4A5, TEAD1, PPM1L, UNC13B, CROT, TMEM205, ATP1A1, DSG2, MT-ND4, TMEM238, SH3RF3, ALDH1A1, SYNGR1, RBBP8, ANKRD6, GOLIM4, CACHD1, NACA, SSBP2, PON2, NOP53, USP54, ABCC4, MMP28, LAMB3, EIF3G, PRKN, RPS17, RPL35A, RPL3, SYDE2, NUPR1, IL33, DSP, BTG2, SLK

Column: Table10.xlsx-C1Q_alveolar_macrophages-gene
Genes (971): MGST1, ZCRB1, GSPT1, CARD9, GABPB2, MT-CO2, SELL, CTSC, PDCD2, AP1S2, MTPN, ARHGEF18, SCPEP1, NAA38, GGTA1, MRPL52, NFKBID, SRI, NDUFS5, TIMP2, ARRDC1, FLOT1, ANXA1, ARHGDIB, CALML4, ATP6V1H, SERAC1, TPD52, PSTPIP2, CLDN1, MBOAT1, SGK3, PTPN2, ATP5F1E, RPS15, MAT2A, CAST, GLO1, SAP18, ATP6V0E1, RBM47, SESN3, NDUFA6, SMPDL3A, NDUFB11, NT5C, RNF13, DHRS7, DHDDS, EPB41, IQGAP1, CSNK1G1, EEA1, DAB2, IGSF6, NUBP1, ZNF706, CCDC93, UGDH, PCBD2, GAS7, MRPS21, RPL22L1, GCSH, DYNC1LI1, GFI1, MPC2, PHTF2, CD86, CACYBP, MOCS2, CHCHD2, SOS1, OLR1, WDR7, TXNIP, PFDN6, DEGS1, DOK2, WIPI1, TNFSF13, GIMAP4, CS, MRPS11, AMBRA1, APOBR, CTSS, CCSER1, CCS, ATP5F1A, SARNP, PIK3CG, CTSK, DUSP11, SOX5, NEK9, TEX14, NHP2, CTSH, PTPRE, CAMK1, PHF10, PSMA5, NDUFB4, OGFRL1, TAOK2, BANK1, GTF3A, SPCS3, CAT, LRP8, MRPL20, NCKAP1L, HSBP1, TMEM61, PLA2G4A, EDF1, PHYH, DOCK11, SRGAP3, GLOD4, PARP8, FLNA, CD9, ATP1A1, PRKAR2B, STXBP2, TRAPPC2L, METRNL, NDUFV2, FKBP5, HIPK2, SEC61B, TAF10, GLCE, FKBP15, MAT2B, CIITA, SYNCRIP, DHRSX, PSMA3, LNPEP, SUMO2, RAN, PSMB2, TREM1, NDUFS6, LMAN2, HINT2, TFEC, S100A8, MNDA, TGFB1, YWHAH, DIAPH1, PGM1, ATOX1, SEC11C, MEF2A, LSP1, SLC16A7, GLIPR1, AHNAK, JAK2, FCER1G, VRK2, MTDH, LAPTM5, CTNNA3, PPM1M, DPP7, EIF6, SERPINB6, PSMA6, RAB31, CD68, RASAL2, GNPDA1, TCEA1, HNRNPF, CLNS1A, NOP10, PFKP, EIF2S1, GLUL, UNC93B1, ELOC, KRTCAP2, KTN1, TFPT, TMEM147, UFM1, NCOA7, CDC42EP3, GPD2, GRN, PFN1, PPP1R14B, TNNT1, LYZ, STOM, PSMB4, RAVER2, COMMD4, LAMTOR2, ERH, TUBB6, REX1BD, CAMK1D, S100A5, EZR, NCF4, SRP14, GLCCI1, MT-CO1, POLR2E, VPS29, ARPC3, AMDHD1, PLEC, CHI3L1, LMNB2, TSPAN4, GLRX, FAM167A, ITPR2, TMBIM6, SLC7A7, MT-ND2, ITGAL, ATP5F1D, COPE, FUCA1, RPS19BP1, CD5L, PLEKHO1, TENT4B, HPRT1, RBX1, PEPD, ACTR3, GBP1, UBA52, NSMCE2, NQO2, ARHGDIA, SNX1, SLC11A1, CAPZA2, MRPL15, PRELID1, PNPLA6, ARL14EP, RPN2, MRPL27, SLCO2B1, CUTA, HAAO, PSME2, AP2M1, ENO1, VDAC2, EIF3M, CKS1B, ZNF710, YEATS2, SPNS1, TMEM179B, GFUS, UBL4A, RGS19, MAPKAPK5, FUCA2, NDUFA8, CERS5, PSMB3, SELENOW, REPS1, RAP1A, MSR1, UBL5, ARL6IP5, CEP170, DNASE1L1, RGS10, CA13, COLGALT1, DBI, FN1, SLC37A2, MDP1, PIK3R5, EHD4, GALNT1, ATP6V0B, ASCC3, GAB2, SNX6, PCMT1, HVCN1, SLC6A6, CXCR4, OAS2, LARGE1, MBP, CD163, ETFB, STAU1, DNAJC19, IL17RA, SYNE1, THEMIS2, MAMDC2, THRB, ERP44, CDC6, PI4K2A, DGAT1, ST13, SLC30A1, PDK4, NME2, CCT5, STRAP, SCP2, EML4, B2M, PYCARD, MTAP, FAR1, KMO, VPS4B, ATP6V1C1, CYSTM1, CLEC12A, NINJ1, PRDX1, S100A11, SERPINB10, LMO1, COMMD1, TAP1, RTF1, SPPL2A, TPM3, OAS1, TRDMT1, ACTR2, KIF5B, CTSA, UAP1, LGALS3, ARHGAP22, ATP5IF1, C1QB, GALK2, PGLS, CLTA, CD74, FXYD5, NLRP1, CDCA7L, SMDT1, CARD6, BPI, PTPRC, CHCHD1, BRI3, ADGRG6, ANKRD9, RNASEL, ACTG1, DDX60, EXOC5, ARHGAP10, GPCPD1, ACSF2, PACC1, WDR1, ANXA5, PLIN2, BCAP31, GALNT2, IL18, TPK1, UQCRQ, TLR4, ADRB2, LGALS8, VCP, TXNDC17, SEC61G, GLA, TXNL1, GRK2, RASGEF1B, HPSE, MAFB, LRP1, BUD23, DRAM2, SLC25A5, ATP2B1, NDUFB8, ALDH1A1, VASP, RDH11, FTH1, MGAT4B, PCYT1A, TASOR, STARD3NL, SIL1, C1QA, SLC45A2, IKZF1, NANS, SLC20A1, CHORDC1, AP3B1, COX8A, CRIP1, UQCR10, CPPED1, HSDL2, DAPK1, IFI30, SOAT1, LY96, WDFY3, LPCAT2, SH3GLB1, TBXAS1, MGST3, MRPL40, CD44, RPN1, PGK1, EIF3K, TOMM6, CTSD, RPS24, TPI1, BLOC1S6, RNF130, TANC2, ABHD17A, EPB41L3, AGPAT2, RPSA, ABRACL, NPC1, ADIPOR1, TOMM5, PIGX, EMP3, LSM6, NCOR1, PLXNA1, ANO6, SUCLG1, ITPA, CNDP2, MAF, PRDX3, CLEC4E, SPI1, LGMN, BTF3, GALNT12, TMX4, MRPL14, PTGR1, G6PD, HYPK, BATF3, CSTB, NHLRC3, RIDA, FRMD4A, F11, CISD3, TRIB1, CALM3, CYP46A1, LYN, LRMDA, TMEM144, RALGAPA2, RPL36AL, BBLN, BCAS2, GMFG, AP2A2, SPCS2, PFKFB3, CPNE6, GNG10, ENO3, DYNC1H1, LTA4H, DOCK2, GRINA, AP2S1, GUSB, SNF8, TENM3, BCL2A1, SVIL, COX5B, XPR1, MSRB1, MMADHC, GBA1, NDUFB2, SRP19, C1QC, HK1, AKAP9, MRPS25, ZEB2, NEDD8, RTN3, RETN, ABR, LAMTOR1, TMEM223, DNASE2, TRIM25, SERPINA1, FLVCR2, PON2, MT-CO3, DDX1, ATP8B4, AGA, FNIP2, PFDN2, GRB2, HEXB, TSPO, TMED3, POC1A, MKKS, CD48, COX17, ALDH3B1, TMEM65, FBXO6, SNX2, TMEM131, TPT1, PRKN, TANK, SNX7, NIFK, SEM1, GUK1, HPS3, ELOB, TMCC1, PPP1CA, EIF5B, RNASEK, HEATR5A, YBX3, TMEM135, IL1RAP, PSMD8, P4HA1, TMEM37, FLAD1, C1GALT1, GNAS, CLIC1, OAZ1, PSMB9, RAP1B, CDC123, LPGAT1, HSPA8, CASP4, MSN, CD36, TBC1D5, PLBD1, STX8, UBXN1, SNX24, VEGFB, TTC7A, PDE3B, SUB1, NID2, PSD2, PPM1H, PSAP, NDUFB10, CDC42, SLC46A3, MTX2, SERF2, PDXK, MRPS34, CCPG1, DOCK8, SIGLEC1, ATP6V1B2, CDA, SEPTIN11, AOAH, VAV3, SEC11A, EIF2S2, TNFSF13B, RBP4, DYNC1I2, C5AR1, CIB1, CAPG, SLC38A1, GPX1, CERT1, CCDC88A, PRPSAP2, SCARB2, PEMT, TBC1D9, PSMD2, CSF2RB, SH3BGRL3, GNB1, PAXX, ATP6AP2, OSTC, NDUFB7, LIMA1, ABCG1, SELENOF, FGD2, EFCAB8, OSBPL1A, MTSS1, MIEN1, NDUFS8, LGALS1, TNFAIP3, TNIK, PDPN, MICOS13, CNN2, MRPL55, AURKAIP1, MT-ND1, RDH16, CHMP2A, MRPL21, RNPEP, DBNDD2, UQCRB, RNASEH2B, MATK, B3GLCT, ADAM17, WAS, PSD3, PARP4, RUNX1, TRMT112, FERMT3, DERL2, ACAA1, TWF2, FCGR1A, CSF1R, ADGRE3, CFL1, SNRPB2, TKT, MMP14, MRPL34, GPNMB, ADIPOR2, GNAI2, JPT1, VPS13C, ATP5F1B, BRAF, MAN2A1, RNF181, RAB4B, MGAT4A, SEPTIN9, GSTO1, RIPK3, LAMP1, FTL, VDAC1, MRPS6, SNRPB, PSMA7, PIK3AP1, ATG7, KIF16B, HIF1A, SELENOT, DPYD, TMEM53, CTNNB1, ATP5PF, HSP90AB1, GINS1, COX5A, TLE3, ADAM28, RPL4, CLTC, TRPV2, PPARG, PLEK2, SIRT5, VAMP8, ZNF512B, RTF2, GABARAP, SCEL, GLDN, OSBPL11, MAML3, TMED5, GGH, SLC5A6, RHOA, RREB1, UROD, HK3, KCNAB2, CD38, CD83, GTF2A2, CYRIB, LCP1, WDR27, IMMT, GAPDH, VPS35, ABI3, ZNF76, SBF2, ALCAM, EIF3J, CNPY3, PPP1R35, GET3, GDE1, NBAS, MANF, ACADVL, RNF19B, SP100, SYK, MYCBP2, TLN1, VPS28, BZW1, PAG1, EIF4A1, ASAH1, CANX, CYBA, NIBAN3, GAS2L1, CFLAR, SSU72, M6PR, APBB1IP, NDFIP1, OAZ3, OSGEP, FYRD1, LACTB2, CFP, CYCS, ARPC1B, SERPINB8, PUS1, DNTTIP2, HCLS1, TBCB, SAMD9L, POLR1D, RRBP1, PCBD1, CORO1A, CD37, PDCD5, TGFBI, TMEM60, MITF, ATP5PB, MARCO, APOC1, PEBP1, SERPINB1, SYNJ1, SORT1, ARHGAP24, NASP, YIF1B, VIM, NCBP2, NDUFV3, EXOSC4, MYO5A, ANOS1, PDCD10, MAN1A1, CXCL16, MT-CYB, CHN2, FIBP, NDUFB3, COX4I1, VSIG4, NRP2, STMN1, DCLRE1C, HLA-DQB2, MICU2, SNRPG, GNPTAB, ANXA2, SMC6, PPT1, SNX3, LRRFIP1, PDE8A, SSR1, FCGRT, BAZ1A, RAB37, PSMB1, CLU, GLRX3, RYR2, CTNNAL1, ATP6V1F, CCT4, SUMF1, MYOF, AIF1, MT-ND3, CSK, SDC2, ATG4C, CASP6, ANKRD12, DCTN3, DENND4A, CFAP298-TCP10L, TCF7L2, KCTD12, TLR2, WDFY4, RGS18, ATG3, EBNA1BP2, PTPN6, PSMA2, ABHD5, CD302, CD55, MMD, GNAQ, ARHGEF10L, MILR1, MRC1, PDCD4, TSFM, TMEM59, PDIA3, TRAM1, CTSZ, COQ10B, PSENEN, BAZ2B, ACSL4, ALOX5AP, OSTF1, RNF144B, UQCC2, ADGRE5, APOE, BCAP29, APRT, HERPUD2, DSE, CYBB, PSMB5, MYO9B, GRK6, CIRBP, MARCHF1, TAPBP, BLVRB, HIP1, LMNA, IMP4, KCNN4, UVRAG, S100P, ARPC2, MLYCD, TCIRG1, YWHAB, ITGA9, CALM1, PIP5K1B, GCH1, ATP5F1C, MYH9, NDUFS7, ACP5, CAMTA1, IQSEC1, SDF2L1, SSR3, LRPAP1, TNS3, SHTN1, FRMD4B, PSME1, DNAJC13, RASA1, ATP10A, LIPA, NAA10, AGPS, ARHGAP31, IK, LAMTOR4, MDH1, SDHAF4, VPS26A, MT-ND4, ACTB, LY86, PPA2, LAMP2, ATP5MC1, NPL, PDIA4, MRPL28, ADK, NAXE, HSP90B1, LARP7, HNMT, DNAJA1, CD63, NPC2, MPP1, PAK2, PMEPA1, HMOX1, WIPF1, TMEM170B, NCF2, ALAS1, CLEC5A, SOD1

Column: Table10.xlsx-CCBE1_adventitial_fibroblasts-gene
Genes (899): SGCD, ANGPT1, PKD2, TMEM117, MYO9A, ATP2C1, ARID1B, SH3RF1, SGCZ, PPP6R3, PDGFD, MKLN1, MTFMT, FBLN1, PPM1A, SLC30A7, ATG4C, APP, KSR1, NEK1, COL6A3, SDK1, MAP2K4, SELENOP, NKAIN3, SETBP1, TBCK, MICU2, COL6A1, ANTXR1, GMDS, ZNF532, SMG6, MLLT3, HGF, DLG2, ZFAND3, IBTK, ARHGAP21, SERPING1, AHCTF1, DHX15, CCNY, ALMS1, ZNF407, MVB12B, ARHGEF10L, DMD, ZNF618, COL12A1, QTMAN, CLIP1, USP34, DIS3L2, ZNF644, EDA, TPK1, PRKD1, MAOA, NR2F2, ARHGAP5, IL1R1, GSN, FGF10, CTDSPL, MSANTD3-TMEFF1, MON2, SETD5, VPS13D, MEDAG, CDK14, LIMCH1, LAMB1, CNTRL, CADM2, PHKB, SH3BP5, CBFA2T2, LDLRAD4, SMS, IL6ST, SLC40A1, SCAF8, DOCK4, PDE4D, CACHD1, ACSS3, WWOX, HERC4, SAMD4A, C1S, SPTBN1, VEGFC, POU2F1, COL4A2, EIF4G3, GLG1, GFRA1, SNTB1, TUT4, PARP8, DZIP3, TACC1, PRDM6, SRGAP1, MYO1B, CCDC91, BTRC, ROR1, FAM13A, PALM2AKAP2, SESTD1, ZNF638, PDS5A, BIRC6, EGFR, PLA2G4A, MECOM, SLC2A13, HIVEP1, OLFML3, SEC24D, WDR70, RABGAP1, SBF2, CMSS1, MIER1, PLD1, KIFAP3, MLH3, BCL2, CDH11, SCFD1, EXT1, HECW2, AGAP1, ATRX, PEG3, ABL1, IGFBP6, RBFOX2, CEP112, PHF21A, VPS54, COL4A5, RAD51B, NKTR, NAA35, IGF1R, PBX3, MACF1, TNXB, STK3, SHPRH, RCAN2, NDRG1, CHIC2, AKT3, RANBP9, ZEB2, KIF26B, TRIP12, SFRP1, NCKAP1, PCM1, ABLIM3, RPGR, EPB41L3, ZBTB20, SENP7, PDE5A, NCOA2, PCOLCE, AGMO, MED13L, ACACA, SSBP2, NEK7, AFAP1, BAZ2B, ANGPTL1, PLXDC2, EXOC6B, PLSCR4, UBE4B, MAP4, ACER3, EPB41L2, C7, HTT, ADD3, JAZF1, USP53, SEC31A, PDE10A, MAST4, EFEMP1, TMEM135, COL5A2, ESF1, BICC1, PIK3R1, UBE3C, FXYD1, FHL1, MPRIP, THADA, GULP1, STARD9, SMC5, KANSL1L, PLCE1, FAT4, SNX14, FOXP1, NHSL2, PPFIBP1, LRP6, FBXL7, KDM4C, SLC10A7, MLLT10, VPS45, BCAS3, UGCG, COL16A1, SASH1, LAMA2, PDZRN3, RARB, PRG4, MFAP4, ASH1L, FNDC3A, EBF1, CDK8, FMNL2, LUM, FOXP2, SSH2, LCOR, TNS1, DOCK9, ABCA1, PCSK5, RNF216, YME1L1, NRP1, SGIP1, FOXJ3, C6, UNC5C, WNK1, ARHGAP24, NBAS, RPRD1A, CEP152, CARMIL1, CDC42BPA, MCU, NUAK1, MTHFD2L, HS3ST3A1, PKP4, AKAP7, ADK, H6PD, PTGDS, SGCG, PKNOX2, PID1, MICAL3, RGL1, MBNL2, ZNF277, TIAM1, STT3B, ANKRD17, FOCAD, FKBP5, COL6A5, PIEZO2, GOLIM4, SUGCT, SLIT3, ZNF462, GIGYF2, RALGAPA1, VTI1A, SH3PXD2B, PRKG1, PPP3CA, FBXL20, NAALADL2, TCF7L2, ME3, PDZD2, ABI3BP, ARL15, CASK, ABCC9, MPDZ, RFX7, ACVR2A, DLC1, SLC25A13, ATXN2, AQP1, CEP83, ITFG1, GPATCH2, MAGI2, PBX1, MEIS1, MAN1A2, PARVA, MAN1C1, CPED1, PNISR, SPECC1L, PTPN13, PALLD, ATRNL1, MINDY4, MAF, ZFP90, ABCA5, SYNE1, MOB3B, ZNF608, VWA8, PRICKLE2, PCDH7, SENP6, PCCA, CNTLN, PKN2, RBM26, WWTR1, COMMD10, COLEC12, PLCXD3, OPHN1, RBM6, SPRED1, CAMK2D, DST, REV3L, SMARCA2, PDS5B, MAP3K5, TF, KCNT2, ZDHHC17, ADCY2, FAP, PLPP3, TASP1, NPNT, LARGE1, STRN3, SND1, PARD3, FTO, FSTL1, BLTP1, LRP1, TEAD1, MAGI1, RBMS3, PTK2, PHKA1, GLI3, SPON1, ESR1, MAMDC2, C1R, RUFY2, FCHO2, ITIH5, NBEAL1, AKAP12, PABPC4, FAT3, SOS1, ZEB1, FMN1, WDR7, TNKS2, PRDM5, FNIP1, CHRDL1, EDNRA, USP47, NFIX, THBS1, TBPL1, LGALS8, SPIDR, PCNX1, CELF2, SCMH1, UBE3A, EPS8, NFIB, PXDNL, EXTL3, UBR3, NUBPL, ADAMTS2, PAN3, RAPGEF5, HYCC1, IGFBP4, ERC1, AFF1, CC2D2A, PHIP, LMCD1, RASSF8, SDC2, EEA1, AFDN, RBM33, FGF7, MAGI3, LRBA, ST7L, KANSL1, KDM2A, GFPT2, CADM1, DYNC2H1, SMAD3, STARD13, MIPOL1, PLXNA1, SEPTIN11, RNASE4, TOP2B, GAB2, TTC3, IFT27, TMEM47, RYR3, JAK2, ADGRG6, TNC, RBMS1, VPS13A, STAG1, CHM, PLXNA4, RASSF2, FNDC3B, TAOK1, FIP1L1, CABLES1, MYO1D, COL6A6, YAP1, ZFPM2, GUCY1A2, UBE2E2, PLOD2, ETNK1, POT1, SSPN, UBE2H, KCTD16, ANKRD28, MATN2, THRB, ARHGAP6, PPP1R12B, OSBPL8, VGLL3, TMTC1, PHF14, CPLANE1, HECTD2, CBLB, PHC3, RSPO2, MERTK, HMCN2, ITGAV, CHD6, CXCL12, ASAP2, MYCBP2, TRPS1, TFDP2, PHEX, ASPH, BPTF, RARRES2, PSPC1, HMCN1, BBS9, DPT, CCDC80, CYBRD1, FAF1, DOCK1, DLG1, TMTC2, CHD9, VCAN, CFAP20DC, ZNF148, CYP7B1, SPATA1, COL1A2, TUSC3, TTC28, DENND2A, MED27, SAMHD1, PUM2, SUPT3H, UST, NR2C2, RFTN1, NSMCE2, TBC1D5, SLC4A4, ATRN, PRRX1, UTRN, CCBE1, DNAJC13, ITGBL1, SH3BGRL, TLK1, ARHGAP20, STIM1, MFAP2, FBXL17, NIPBL, VAV2, ZBTB16, ROBO1, GAB1, DDX17, CACNA1C, TCF21, GAREM1, DIAPH2, NFIA, RANBP17, DENND1A, PDE1C, N4BP2L2, ACBD6, GPM6B, SKAP2, FBN1, SNX9, ITCH, BMP5, ZFHX3, NEXN, AP3B1, TES, RAPGEF4, TRABD2B, PDGFRA, ERBIN, NFAT5, ITGA9, CSRP1, CLYBL, FBXO11, PMS1, HELZ, MAP2K5, CAMKMT, PIP4K2A, TIMP3, MGP, CWF19L2, IL33, TRPM7, TCF12, LTBP1, NCKAP5, KLF12, OXR1, LRCH1, PPIP5K2, UBL3, LIFR, GSK3B, TGFB2, MAP4K3, ZNF292, RAB30, ANKIB1, ECM2, TSHZ2, KATNAL1, EPHA3, ABLIM1, TNRC6B, ARHGAP28, ARB2A, LAMC1, VMP1, KIAA1328, TCF7L1, SVEP1, LPAR1, NSD1, FOXO1, NT5C2, NINL, PIK3C3, COL1A1, DYM, DOCK7, UBR5, CHSY3, LMO4, FN1, CDO1, AUTS2, METTL24, SMURF1, TFPI, TNIK, TRIO, GHR, XYLT1, PYGB, ITGA8, RANBP2, COG5, MICU1, AFG2A, SCAPER, FYN, ARHGEF26, PLEKHM3, NR3C1, PTPRD, SH3D19, TNFRSF19, COL14A1, AKAP13, SULF1, L3MBTL4, ARHGEF12, DAAM1, ATP9B, CTNNA3, ENPP2, URI1, MTMR3, FAM135A, RBPMS, GOLGA4, ARHGAP12, VPS13B, PHF3, N4BP2, ELMO1, SIL1, PGM5, ELN, WWC2, ADRA1A, DCN, NOVA1, COL23A1, PDSS2, OSMR, MED13, GRK5, LHFPL6, LRIG3, MAP3K20, NEO1, PSD3, LBH, PTCH1, ZMYM4, WNK3, RIMS1, DNAJC6, NOTCH2, TRIP11, SLC8A1, TGFBR3, ISM1, COP1, NEBL, RORB, FBXW7, IFI6, RNF169, SERPINF1, OGN, MEF2A, ETV1, RNF144B, PLEKHA5, SLIT2, ARHGAP10, CDK13, PRKCA, RB1CC1, ENAH, CRYL1, CYP27A1, C3, RPS6KC1, SNX29, ASPN, OLFML1, LUC7L3, TCF4, CALD1, ELP4, ITPR2, CRYBG3, MACROD2, RORA, AIG1, PCDHGC3, ROBO2, PRKDC, C1QTNF7, KIF13B, ENTPD1, GNA14, WASF3, MAPK1, PRIM2, PLTP, RHOBTB3, UVRAG, LTBP4, TNRC6C, THSD7A, ITPR1, CRPPA, ZNF280D, RABGAP1L, KMT2C, SLC9A9, RMDN1, PIK3CA, KDM6A, NFASC, HIBCH, LPIN2, TMEM131, VPS13C, HSD11B1, EXOC4, CCSER2, MYH10, TMEM132C, ATXN7, GBE1, NOX4, FER, DZIP1, HNRNPH1, ARRDC3, FOXO3, TNKS, SOX5, MAML2, HMGCLL1, GLDN, R3HDM2, SMYD3, DDR2, RNLS, ETV6, SMAD4, VEGFD, KIF16B, RNF19A, UBE2R2, NDNF, SCFD2, COL3A1, EHBP1, PPP2R3A, PELI2, ARSA, FAM120B, PLCL1, CDKAL1, USP25, COL21A1, CHN1, STXBP4, TBC1D12, GNAQ, CACNA2D1, DGKI, LAMA4, RAVER2, NBEA, RIC1, CCK, MARCHF7, PTPRM, SPATS2L, SEMA5A, MAPKAP1, HERC2, NTN1, ARHGAP35, NCOA1, ARHGAP45, ANK2, HMBOX1, YEATS2, CACNA1D, PLPP1, BNC2, MFAP5, ATOSA, ZHX3, NCALD, CAMSAP2, UBTD2, METTL25, UGGT2, DPYD, ARHGEF3, MNAT1, PREX2, HERC1, ASXL1, EXOC2, ZCCHC7, MAPK14, KAT6B, RFTN2, TNRC6A, ANKRD44, PIBF1, DCLK1, ATF7IP, FARS2, ZNF609, SESN1, BCL2L13, CWC27, PIAS2, PLEKHH2, CENPP, ORC4, PEAK1, CDIN1, CEP192, SNRNP70, ADAMTSL3, DNM3, PARD3B, GLI2, CLEC3B, PDLIM2, BBX, AHNAK, ROCK2, PTBP2, DPYSL3, AUH, MAP4K5, SNED1, PHACTR1, GRID2, SETD2, MYLK, RNGTT, NF1, MMP2, ARHGAP42, KLHL7, EPHA7, MCTP2, SPAG16, FAM114A1, COG6, GPHN, PRKAG2, NR3C2, ABCB7, LRRK1, GPC3, CACNB2, ADAMTS17
